Paper: PMC3219262
Gene lists read by software from the paper's tables and supplementary files (Rummagene). Names were converted to human gene symbols, whatever the organism studied; row order is not kept.

Column: cc9259-S18.doc-0-Unnamed_0; cc9259-S17.doc-0-Unnamed_0
Caption: Additional file 18Table S11: Comparison of immune mediator levels, late period (from day 9 in the course of the disease). Data are represented as median (interquartile range) of the ratios MV/(control median) and NMV/(control median). *P < 0.05. n.s., nonsignificant differences. IFN-α, IFN-λ(IL-28) and IL-23 were undetectable in the vast majority of the patients in both groups along the course of the disease  Click here for file
Genes (18): CCL5, IL15, IL10, CXCL10, IL2, IL4, IL7, IL17A, IL1RN, IL9, CSF3, CCL2, VEGFA, IL13, IFNL1, FGF2, IL5, IL6
